Paper: PMC11834985
Gene lists read by software from the paper's tables and supplementary files (Rummagene). Names were converted to human gene symbols, whatever the organism studied; row order is not kept.

Column: nihms-2045328.nxml-TABLE_2-Unnamed_0
Genes (26): CDON, EPHA1, NCR1, IL5RA, TREM2, LAMP3, KYNU, TNFRSF11A, IFNLR1, OSCAR, FCRL2, TNFRSF11B, LTBR, ADGRE2, NFASC, MATN2, IL4R, CCL25, VEGFD, PON3, LTA, IL10RA, MERTK, DNER, LY9, ISM1

Column: NIHMS2045328-supplement-Supplemental_Tables.xlsx-ST01-Assay; NIHMS2045328-supplement-Supplemental_Tables.xlsx-Raw_Data-Assay
Genes (230): PROK1, IL18R1, SPINT2, HPCAL1, HGF, PSIP1, SCRN1, ANGPT1, MEGF10, HLA-E, MATN2, JUN, DECR1, CKAP4, FCRL6, DNER, CLEC7A, NME3, ITGA11, TRIM5, TBC1D5, NFATC1, AOC1, SPRY2, GAL, BACH1, TNFSF13, PARP1, EPHA1, PRDX5, CCL24, KYNU, NUDC, EDAR, TLR3, EGLN1, BCL2L11, CD40LG, STX8, CTSO, LGMN, PON3, PGF, ANGPTL4, CDON, NPPC, FOXO1, CD83, CCL13, NCF2, EGF, VEGFD, MERTK, TNFSF12, FST, SMPDL3A, ENPP5, LGALS4, CD200, LY9, SCGB3A2, IFNLR1, SIGLEC10, BSG, CD79B, IL5RA, EIF4G1, BTN3A2, GMPR, CST7, MMP1, SERPINB8, FGF5, CTRC, CRIM1, PTPN6, PNLIPRP2, TNFRSF4, CLEC4A, PKLR, CD6, HEXIM1, TRAF2, PRSS8, LSP1, DFFA, BANK1, DGKZ, MGMT, CCL11, FASLG, CTSC, ARHGEF12, NT5C3A, IL10RA, TREM2, CCL20, TANK, SPON1, ICAM4, GOPC, CXCL6, CCL25, CRELD2, SAMD9L, PCDH1, FXYD5, EPCAM, IL17RB, NTF3, PRELP, LTBR, LAMP3, DAPP1, CHRDL1, LTA, HSPA1A, TNFRSF11B, IL1R2, SRPK2, IL7, BCR, TPP1, NFASC, CCL21, SELPLG, GLOD4, HSD11B1, PPP1R9B, VEGFA, HCLS1, SPINK4, ISM1, NCR1, ITM2A, SH2D1A, TRIM21, AXIN1, AGER, DNPH1, IL17C, LY6D, IDS, CDSN, CLEC4C, IRAK4, C1QA, IKBKG, LAMA4, CASP2, CRHBP, COLEC12, FABP9, MAPK9, KLRD1, TNFRSF11A, TGFB1, RAB37, IL17D, TNFSF10, ADGRE2, CLSTN2, LGALS9, ERBB3, CD244, PLA2G4A, NELL2, ALDH3A1, CRLF1, IL12B, IL10RB, ARNT, CCL3, TNFAIP8, CD22, FGF2, TPSAB1, IL36R, ICA1, CD276, RABGAP1L, IL4R, IL1RN, SIT1, FCRL2, OSCAR, PSPN, PSMG3, CLEC4D, DPP10, CLIP2, ROBO1, DAG1, IL17A, PLXNA4, NCK2, PRKAB1, DBNL, ANXA11, MZB1, OMD, MMP10, ITGA6, CEACAM21, LIFR, IL2RB, CXCL8, SHMT1, PTPRM, CD58, ADA, EPO, CXCL17, CCL26, PIK3AP1, CXCL12, SLC39A5, METAP1D, ADAM23, KLRB1, MVK, CD4, CD160, ENAH, IL15, AGRP, BTN2A1, TGFA, IL1B, MEPE
